Source: Rummagene, which extracts columns of genes from supplementary tables. Genes are given as human symbols even where the study used another organism, and not in the table's order.

Genes (9): MT-ND4, EEF1A1, MT-CO3, MT-ATP6, UBC, MT-ND5, RPS13, RPL7, PABPC1
Column: 41598_2021_Article_87680.nxml--KEGG_gene_name
Caption: three lncRNAs, the upregulated lncRNA DN12058_c0_g1_i1_2 (DN12058) had 184 coexpressed mRNAs, and the top **3**  The top 30 mRNAs coexpressed with the lncRNA DN12058–ATP1ND4EEF1AND5htpG, HSP90 αATP6COX3UBCRPS13petFacpPPABPRPL7

Paper: PMC8050308
